Source: Rummagene, which extracts columns of genes from supplementary tables. Genes are given as human symbols even where the study used another organism, and not in the table's order.

Genes (508): ABCA12, ADA, ADAM12, ADAMTS12, ADAMTS14, ADAMTS2, ADGRF4, AHNAK2, AIM2, AK4, AKR7A3, ALDOA, ALYREF, ANGPT2, ANGPTL4, ANLN, APOL1, APOL2, ARHGAP11A, ARHGEF4, ASF1B, ASPHD2, ASPM, ATAD3A, ATF5, ATOX1, AURKA, AURKB, AVEN, B3GNT3, BATF, BIRC5, BMAL2, BMP1, BRCA1, BUB1, BUB1B, C11orf24, C1QTNF1, C1QTNF6, CA9, CBX2, CCDC137, CCDC167, CCM2, CCN4, CCNA2, CCNB1, CCNB2, CCNE1, CCNF, CD248, CD300A, CD99, CDA, CDC20, CDC25A, CDC25C, CDC42EP2, CDC45, CDC6, CDCA2, CDCA3, CDCA4, CDCA5, CDCA8, CDH24, CDK1, CDKN3, CDT1, CEMIP, CENPA, CENPE, CENPF, CENPI, CENPK, CENPM, CENPU, CENPW, CEP55, CERCAM, CFB, CGREF1, CHAF1A, CHEK1, CHFR, CHPF, CHST1, CILP, CILP2, CIP2A, CKAP2L, CKAP4, CLSPN, COL11A1, COL18A1, COL1A1, COL1A2, COL3A1, COL4A1, COL4A2, COL5A1, COL5A2, COL5A3, COL6A1, COL6A2, COL6A3, COL7A1, COXFA4L2, COXFA4L3, CPXM1, CRELD2, CTHRC1, CTSK, CTSL, CTSV, CYBA, CYBC1, CYP24A1, DBN1, DDIT4, DDX39A, DEPDC1, DEPDC1B, DLGAP5, DNAJC9, DONSON, DSCC1, DTL, DTYMK, DUSP4, DYSF, E2F1, E2F8, ECT2, EGFL6, EGLN3, EIF3B, EIF4EBP1, ELOVL6, EMC9, EMILIN1, EPHX4, EPSTI1, EPYC, ERO1A, ESCO2, ESM1, ESPL1, EXO1, EZH2, FAM111B, FAM20C, FAM3C, FANCG, FANCI, FAP, FEN1, FGFBP1, FHL2, FKBP10, FKBP4, FNDC1, FOSL1, FOXM1, FSCN1, GAL, GALNT14, GAPDH, GBP2, GCLC, GFPT2, GGH, GINS1, GINS2, GJB2, GJB3, GNLY, GPC1, GPC6, GPR87, GPRIN1, GPX8, GREM1, GTSE1, GZMB, H2AC20, H2AX, H2AZ1, HAMP, HAPLN3, HELLS, HJURP, HLA-A, HMGA1, HMMR, HOMER3, HROB, HSD3B7, HTATIP2, HTR1D, HTRA3, HYPK, IDO1, IER5L, IFI16, IFI35, IFITM10, IGFBP3, IL20RB, IL4I1, IMPDH1, IQGAP3, IRAK1, ISG15, ISG20, ISLR, ITGAE, ITGB4, ITPKA, JPT1, KCNE3, KCNN4, KIF11, KIF14, KIF15, KIF18B, KIF20A, KIF23, KIF26B, KIF2C, KIF4A, KIFC1, KLHDC7B, KNTC1, KPNA2, KRT16, KRT6A, LAG3, LAMB3, LDHA, LGALS1, LIMK1, LMNB1, LMNB2, LOXL2, LRFN4, LRRC15, LRRC17, LY6D, LYPD3, LZTS1, MAD2L1, MANF, MARCKSL1, MC1R, MCAM, MCM10, MCM2, MCM3, MCM4, MCM5, MCM6, MCM7, MDFI, MDK, MEDAG, MEF2B, MEIS3, MELK, MFAP5, MFSD12, MIF, MKI67, MMP1, MMP11, MMP12, MMP14, MMP17, MMP9, MND1, MOV10, MRPL12, MSRB1, MT1H, MTFP1, MTFR2, MTHFD2, MXD3, MXRA5, MYBL2, MYO7A, NARF, NCAPG, NCAPG2, NCAPH, NDC80, NEIL3, NEK2, NID2, NME1, NME2, NOTCH3, NPTX2, NUDT1, NUF2, NUSAP1, OAS1, OIP5, OLFML2B, ORC1, ORC6, P2RY6, P3H4, P4HA3, PAFAH1B3, PAQR4, PBK, PCLAF, PCOLCE, PDLIM4, PDLIM7, PFKFB4, PFKP, PGF, PHF19, PI15, PIF1, PIMREG, PKM, PKMYT1, PKP3, PLAU, PLAUR, PLEK2, PLEKHG2, PLEKHN1, PLEKHO1, PLIN3, PLK1, PLK4, PLOD2, PLPP4, PLXNB3, POC1A, POLR2H, POSTN, PPIF, PPP1R14B, PRC1, PRR11, PRRX2, PSMB10, PSMB9, PSME2, PSMG3, PSRC1, PTPRH, PTTG1, PUS1, PXDN, RAB5IF, RAC3, RACGAP1, RAD51, RAD51AP1, RAD54L, RAN, RARRES1, RCN3, RECQL4, RFC4, RFLNA, RGS10, RGS4, RHBDF2, RHOC, RHOV, RMI2, RNASEH2A, ROMO1, RPL22L1, RPUSD1, RRM2, RUVBL2, S100A16, S100A2, S100A3, S100A9, S100P, SAA1, SAA2, SACK1A, SACK1D, SAPCD2, SCIN, SCT, SDCBP2, SDS, SDSL, SECTM1, SEMA3F, SEMA4B, SEMA6B, SEMA7A, SERPINB5, SERPINE2, SERPINF1, SFRP2, SGO1, SGO2, SH3PXD2B, SHCBP1, SHMT2, SKA1, SKA3, SLC12A8, SLC16A14, SLC16A3, SLC25A10, SLC25A37, SLC2A1, SLC2A5, SLC4A11, SLC6A8, SLC7A11, SLC7A5, SLIRP, SMOX, SNAI2, SNCG, SNRPA1, SPAG4, SPAG5, SPARC, SPC24, SPC25, SPHK1, SPOCK1, SPP1, SRPX2, STAB1, STAT1, STC1, STC2, STEAP1, STRA6, STRIP2, STX1A, STYK1, SULF1, SULF2, TACC3, TAP1, TAP2, TCN1, TDO2, TEDC1, TEDC2, TFPT, THBS2, THY1, TIMP1, TK1, TMEM158, TMEM176A, TMEM176B, TMEM45A, TMPRSS11E, TMSB10, TNFAIP2, TNFAIP6, TNFRSF4, TNFRSF6B, TOMM40, TOP2A, TPBG, TPI1, TPM2, TPX2, TRAIP, TRIP13, TROAP, TSKU, TTK, TTYH3, TUBA1C, TUBA4A, TUBB3, TWIST1, TYMP, TYMS, UBE2C, UBE2S, UBE2T, UCK2, UCP2, UHRF1, UNC13D, UPP1, UQCC3, VCAN, VDR, VEGFA, VOPP1, WARS1, WT1, ZWINT
Column: 41467_2022_29230_MOESM9_ESM.xlsx-Fig_1c_SFig_1c_e-Comparison_of_signatures_from_different_types_of_classification

Genes (762): A2M, AADAC, AARD, ABAT, ABCA3, ABCA8, ABCC6, ABCD3, ABI3BP, ABO, ACADL, ACADSB, ACOXL, ACSM3, ACSS1, ACSS2, ADAMTS8, ADAMTSL2, ADCY9, ADGRF5, ADGRG6, ADH1A, ADH1B, ADRA2A, ADRB1, ADRB2, AFF3, AGR3, AKAP1, ALDH1A1, ALDH5A1, ALDH6A1, ALKAL1, ALKAL2, ANG, ANGPT1, ANK3, ANKRD29, ANKRD6, ANO5, ANOS1, ANXA4, AOC3, APLP2, APOH, AQP4, AQP5, ARFGEF3, ARHGAP24, ARHGAP31, ARHGAP44, ARHGEF2, ARHGEF28, ARRDC3, ARSD, ART4, ASAH1, ASAP3, ATP13A4, ATP8A1, ATP9A, AXIN2, B3GALT2, B3GNT8, BAAT, BCAM, BCHE, BEX2, BEX5, BKGD, BMI1, BMP3, BMP5, BTBD9, BTG3, C11orf16, C11orf52, C14orf132, C16orf89, C1QTNF7, C1orf116, C1orf198, C1orf21, C1orf210, C4BPA, C5, C7, C7orf57, C8orf34, C9orf152, CA10, CA2, CABCOCO1, CABLES1, CACHD1, CACNA1D, CACNA2D2, CACNB1, CACNB4, CADM1, CADPS2, CAMK1D, CAMK2D, CAPN3, CASD1, CASS4, CASZ1, CAT, CAV2, CAVIN2, CBX7, CCDC68, CCND3, CD1C, CD1E, CD207, CD302, CD47, CD55, CD83, CDKL1, CDKL2, CDON, CDS1, CEACAM8, CEBPA, CECR2, CELF2, CERS2, CERS4, CFAP126, CFAP221, CFAP300, CFAP91, CFD, CGNL1, CHRDL1, CITED2, CLDN1, CLDN18, CLIC5, CLIC6, CLUL1, CNKSR2, CNTFR, CNTN6, COBLL1, COL21A1, COL4A3, COL4A4, COLEC12, CPA3, CPAMD8, CPB2, CPED1, CPQ, CREBRF, CRIM1, CRLS1, CRY2, CRYM, CST5, CTDSPL, CTF1, CTSF, CTSH, CXADR, CXCL16, CXCL17, CYB5A, CYBRD1, CYP2U1, CYP39A1, CYP4B1, CYP4V2, CYP4X1, CYS1, DAPK1, DAPK2, DCDC2, DDAH1, DGAT2, DHCR24, DIXDC1, DKK3, DLC1, DLX3, DMD, DNAH5, DNAI7, DNALI1, DOK4, DPP4, DPYSL2, DRAM1, DUOX1, DUOXA1, ECHDC1, ECRG4, EFCAB14, EFCC1, EFHC2, EFHD1, ELAPOR1, ELN, ELOA, EMP2, ENDOV, ENPP4, ENPP5, ENTPD3, ENTREP1, EPAS1, EPB41L4A, EPB41L5, EPHA3, EPHX2, ERBB4, ERP27, ESYT3, ETS2, ETV1, EVA1A, EXPH5, F10, F11, FAM117A, FAM184A, FAM241A, FAM81B, FAM8A1, FAT4, FBLN5, FBXO27, FBXO38, FBXW11, FCER1A, FGF13, FGF14, FGFR2, FGFR3, FGFR4, FHDC1, FHL1, FHL5, FLRT3, FMN1, FMO2, FMO3, FMO5, FNIP2, FOLR1, FOXA2, FOXJ1, FRAS1, FREM2, FRMD4B, FUCA1, FXYD1, FZD5, GAB1, GALNT10, GALNT17, GALNT18, GAREM1, GATA6, GCNT2, GCNT4, GCSAML, GDF10, GDF15, GFRA1, GFRA3, GGCX, GGTLC1, GJB1, GLCCI1, GLS, GLS2, GNAQ, GPC3, GPC4, GPD1L, GPM6A, GPR160, GPRIN2, GRAMD2A, GRIA1, GSAP, GSTA4, GSTM3, GSTM5, HABP2, HAS3, HDC, HINT3, HIP1, HIPK3, HLA-DMA, HLA-DPA1, HLF, HMCN1, HMGN3, HNF1B, HOXD1, HPGDS, HSD17B6, HSDL2, HSPB6, HSPB7, ICAM4, ICAM5, ID4, IFT140, IFT57, IFT80, IGFALS, IGSF10, IGSF3, IL6R, IL6ST, INMT, INPP5J, INS, IRX1, IRX2, ITGA8, ITGA9, ITIH5, ITPR2, ITPR3, IVD, IYD, JPH1, KANK1, KANK2, KCNJ15, KCNK5, KGD4, KIAA0319L, KIAA0408, KIAA1671, KIF13A, KITLG, KLC4, KLF15, KLHDC2, KRT4, L3MBTL4, LAMP3, LARGE1, LBH, LCA5, LDAF1, LDLRAD4, LEFTY2, LGALS4, LGALSL, LHFPL3, LIFR, LIMCH1, LIMD1, LIPH, LMBRD1, LMOD1, LNX2, LPL, LRIG3, LRP6, LRRC31, LRRC36, LRRK2, LRRN4, LSAMP, LTBP2, LTBP4, LURAP1L, LUZP2, LZTFL1, MACF1, MACROD2, MAGEH1, MAGI1, MAGI2, MAGI3, MAL2, MALL, MAMDC2, MAN1C1, MAOB, MAP6, MAPK10, MARVELD2, MBIP, MECOM, MEGF11, MEGF6, MEGF9, MFAP4, MFSD6L, MGP, MMP15, MMP24, MPP7, MS4A15, MS4A2, MTARC2, MTMR10, MTMR12, MTSS1, MTURN, MUC15, MVB12B, MYH10, MYH11, MYLIP, MYO5C, MYO9A, MYOZ1, NAGS, NAP1L2, NAPSA, NATD1, NBEAL1, NBPF3, NCMAP, NCOA2, NDNF, NECTIN3, NEDD4L, NEDD9, NEGR1, NELL1, NEO1, NFAT5, NFATC3, NFIA, NFIX, NHSL1, NIBAN1, NIPAL3, NKD1, NME5, NOSTRIN, NOTUM, NPC2, NPHP1, NPNT, NPR1, NR0B2, NR2F1, NR3C2, NRXN3, NTN4, OCLN, OLFM1, OSBPL1A, OSR1, P3H2, PALM3, PAMR1, PAPSS2, PAQR5, PAQR8, PARD6B, PARM1, PCDH20, PCDHAC1, PCDHAC2, PDE5A, PDE8A, PDE8B, PDIK1L, PDK2, PDZD2, PEBP4, PENK, PER3, PFKFB2, PGC, PGCKA1, PGM5, PGRMC1, PHACTR1, PHACTR2, PIAS1, PID1, PIGR, PIP5K1B, PITPNM3, PLA2G12B, PLA2G1B, PLA2G4F, PLEKHH2, PLEKHM3, PLIN5, PLLP, PLPPR1, PLSCR4, PLXNA2, PNMA2, PON3, PPFIBP2, PPIL6, PPP1R12B, PPP1R14A, PPP1R1C, PPP1R3C, PPP1R9A, PRDM16, PRELP, PREPL, PRG4, PRICKLE4, PRKAA1, PRKCE, PRKCZ, PRODH, PRSS12, PRSS16, PTCH1, PTPN13, PTPN21, PTPRG, PTPRN2, PXMP4, RAB27B, RAB37, RAB3IP, RANBP3L, RAP1GAP, RASEF, RASGRF1, RASL11A, RASL11B, RASSF10, RASSF3, RASSF8, RASSF9, RBL2, RBMS2, RBMS3, RCAN1, RCAN2, REPS2, RERG, RFX2, RGL1, RGN, RGS13, RHEX, RIMKLA, RMDN2, RNASE1, RNASE4, RNF144B, RNF180, ROBO2, RORA, ROS1, RPS6KA3, RRAS2, RRM2B, RSPO2, RTL5, RTN4RL1, SALL2, SAMD12, SCAI, SCARA3, SCARA5, SCGB3A1, SCGB3A2, SCN4B, SCN7A, SCP2, SCTR, SCUBE2, SDC4, SEC14L4, SEC14L6, SELENBP1, SELENOP, SEMA3E, SERINC5, SESN1, SFTPD, SGCA, SGMS2, SGSM1, SH3RF1, SHANK2, SHC3, SHE, SHH, SHROOM3, SHROOM4, SIGLEC6, SIRAL1, SLAIN1, SLC15A2, SLC16A11, SLC16A7, SLC18A2, SLC20A2, SLC22A23, SLC22A3, SLC25A23, SLC25A36, SLC27A3, SLC29A1, SLC34A2, SLC39A8, SLC41A1, SLC44A3, SLC46A3, SLC47A1, SLC4A4, SLC60A1, SLC6A20, SLCO4C1, SLFNL1, SMAD6, SMAD9, SNTB1, SNURF, SNX25, SNX30, SOD3, SORBS1, SORL1, SOX13, SPAG9, SPATA6, SPRED2, SPRY1, SPRY2, SPRY4, SPTBN1, SPTLC3, ST3GAL6, ST7, STEAP4, STK32B, STOM, STXBP1, SULT1A2, SUSD2, SUSD4, SYDE2, SYNE1, SYNPO, SYNPO2, SYP, SYT15, TACC1, TAPT1, TBC1D24, TBX4, TBX5, TCF21, TCF7L1, TCP11L2, TDRD10, TEF, TENT5B, TGFB2, TGFBR2, TGFBR3, THRA, THRB, THSD4, TLCD4, TLE4, TLR2, TLR3, TLR5, TMBIM4, TMEM108, TMEM116, TMEM125, TMEM130, TMEM132D, TMEM163, TMEM164, TMEM220, TMEM231, TMEM243, TMEM37, TMEM50B, TMEM64, TMEM97, TMEM98, TMPRSS2, TMT1A, TNFRSF19, TNFSF15, TNNC1, TNS1, TNXB, TOX, TOX3, TPPP, TPPP3, TPSAB1, TPSB2, TRAK2, TRAM1, TSPAN12, TSPAN13, TTC33, TTC39A, TTR, TYRP1, UBL3, UCN3, UNC13B, USP13, USP2, USP44, USP53, USP54, UST, UTRN, VAMP2, VCF2, VEGFD, VEPH1, VPS13C, VPS13D, VSIG2, VWA2, WASF3, WFDC1, WIF1, WLS, WNK1, WNT11, WNT4, WWC1, WWC2, XK, ZBED3, ZBTB18, ZBTB21, ZDHHC1, ZDHHC2, ZFP3, ZKSCAN8, ZNF106, ZNF219, ZNF385B, ZNF429, ZNF486, ZNF493, ZNF608, ZNF682, ZNF704, ZNF737, ZNF90, ZNRF3, ZSWIM5
Column: 41467_2022_29230_MOESM9_ESM.xlsx-Fig_1c_SFig_1c_e-Unnamed_1

Genes (301): ADA, AIF1, AK4, ALDOA, ALYREF, ANGPT2, ANLN, APOL1, APOL2, ARHGAP11A, ARHGAP4, ASF1B, ASPHD2, ATOX1, AURKA, AURKB, BIRC5, BMAL2, BMP1, BRCA1, BUB1, BUB1B, C1QTNF6, C1orf54, CALHM6, CCDC137, CCL21, CCM2, CCN4, CCNA2, CCNB1, CCNB2, CCNE1, CD14, CD248, CD300A, CD8B, CDC20, CDC25A, CDC25C, CDC45, CDC6, CDCA2, CDCA3, CDCA5, CDCA8, CDK1, CDKN3, CDT1, CEMIP, CENPA, CENPE, CENPF, CENPK, CENPM, CENPW, CEP55, CHAF1A, CHEK1, CLSPN, COL18A1, COL1A1, COL1A2, COL3A1, COL5A1, COL5A2, COL5A3, COL6A2, COL6A3, COL7A1, COMMD3-BMI1, CPXM1, CRELD2, CYBA, CYBC1, CYP24A1, DBN1, DDX39A, DEPDC1B, DLGAP5, DNAJB11, DNAJC9, DNLZ, DTL, DTYMK, ECT2, EGFL6, EGLN3, EMILIN1, EPHX4, EPSTI1, ESM1, ESPL1, EXO1, EZH2, FANCG, FANCI, FCGR2B, FEN1, FOXM1, GAPDH, GBP2, GGH, GINS1, GINS2, GJB3, GNLY, GPR87, GPX8, GREM1, GTSE1, GZMB, H2AX, H2AZ1, HAPLN3, HELLS, HJURP, HLA-A, HLA-B, HMMR, HOMER3, HP, HTRA3, HYPK, IFI16, IGFLR1, IL15RA, IL4I1, IMPDH1, IQGAP3, ISG20, ITGAE, ITPKA, KIF11, KIF14, KIF15, KIF18B, KIF20A, KIF23, KIF2C, KIF4A, KIFC1, KNTC1, KPNA2, LAG3, LAMB3, LIME1, LMNB1, LOXL2, LRFN4, LY6D, LYPD3, LZTS1, MAD2L1, MARCKSL1, MC1R, MCAM, MCM10, MCM3, MCM4, MCM5, MDFI, MDK, MELK, MKI67, MMP1, MMP12, MMP14, MMP9, MND1, MRPL12, MSRB1, MTFP1, MTHFD2, MXD3, MYBL2, MYL6B, MYO7A, NARF, NCAPG, NCAPH, NDC80, NEIL3, NEK2, NID2, NKG7, NME1, NOTCH3, NUDT1, NUF2, NUSAP1, OLFML2B, ORC1, ORC6, P3H1, P3H4, P4HA3, PAQR4, PBK, PCLAF, PHF19, PIF1, PIMREG, PKM, PKMYT1, PLAU, PLEKHO1, PLK1, PLOD2, POC1A, POSTN, PPIF, PPP1R14B, PRC1, PRR11, PSMB10, PSMG3, PSRC1, PTTG1, PUS1, RAD51, RAD51AP1, RAD54L, RARRES1, RFC4, RGS4, RHOV, RPUSD1, RRM2, S100A2, S100A9, S1PR3, SACK1A, SAPCD2, SEMA3F, SEMA6B, SERPINF1, SFRP2, SH3PXD2B, SHCBP1, SKA1, SKA3, SLC12A8, SLC16A3, SLC25A10, SLC25A37, SLC2A1, SLC2A5, SLC7A5, SLIRP, SMOX, SMTN, SNRPA1, SPAG4, SPAG5, SPC24, SPC25, SPHK1, STAB1, STC1, STEAP1, STRA6, STX1A, SULF1, SULF2, TACC3, TAP2, TCF19, TDO2, TEDC1, TEDC2, TFPT, THBS2, THY1, TIMP1, TK1, TMEM158, TMEM176A, TMEM176B, TMSB10, TNFRSF4, TNFRSF6B, TNIP2, TOP2A, TPI1, TPM2, TPX2, TRAIP, TROAP, TTYH3, TUBB3, TWIST1, TYMP, TYMS, UBE2C, UBE2S, UHRF1, VCAN, VOPP1, WT1, ZWINT
Column: 41467_2022_29230_MOESM9_ESM.xlsx-Fig_1c_SFig_1c_e-Unnamed_2

Genes (460): AARD, ABCA3, ABCA8, ABCD3, ABI3BP, ABO, ACOXL, ACSM3, ADAMTS8, ADCY9, ADGRF5, ADH1A, ADH1B, ADRB1, ADRB2, ALDH5A1, ALKAL1, AMOT, ANGPT1, ANK3, ANKRD29, ANOS1, APLP2, APOH, AQP4, ARFGEF3, ARHGAP20, ARHGAP31, ARHGAP44, ARRDC3, ARSD, ASAH1, ASAP3, ATP13A4, ATP8A1, ATP9A, AUTS2, B3GALT2, B3GNT8, BAAT, BCAM, BCHE, BKGD, BMI1, BMP3, BTBD9, BTG3, C11orf52, C12orf76, C14orf132, C16orf89, C1QTNF7, C1orf116, C1orf198, C1orf21, C4BPA, C5, C8orf34, CA10, CA2, CABLES1, CACHD1, CACNA1D, CACNA2D2, CACNB1, CADM1, CADPS2, CAMK1D, CAT, CAVIN2, CCDC68, CD302, CD47, CD55, CDKL1, CDKL2, CDON, CEACAM8, CERS2, CERS4, CFAP221, CGNL1, CHRDL1, CIT, CITED2, CLIC5, CLIC6, COL21A1, COL4A3, COL4A4, CPA3, CPAMD8, CPED1, CPNE3, CPQ, CRB3, CREBRF, CRIM1, CRLS1, CRY2, CRYM, CST5, CTDSPL, CTF1, CTNNBIP1, CTSH, CXADR, CYB5A, CYBRD1, CYP2S1, CYP4B1, CYS1, DAPK1, DAPK2, DDAH1, DEPTOR, DLC1, DLX3, DMD, DNAH5, DOK4, DPP4, DPYSL2, DRAM1, DUOX1, DUOXA1, DUSP1, ECHDC1, ECRG4, EFHD1, EGFR, ELANE, ELAPOR1, ELN, EMB, EMP2, ENDOV, ENPP4, ENTREP1, EPAS1, EPB41L4A, EPB41L5, EPHX2, ERP27, ESYT3, ETS2, EXPH5, F11, FAM184A, FAM8A1, FAT4, FBLN5, FGF13, FHL1, FHL5, FLRT3, FMN1, FMO3, FMO5, FNIP2, FOXA2, FREM2, FRMD4B, FXYD1, FZD5, GALNT17, GALNT18, GAREM1, GATA2, GATA6, GDF10, GDF15, GFRA1, GGCX, GJB1, GLCCI1, GLS, GLS2, GNAQ, GPC3, GPC4, GPM6A, GPR160, GPRIN2, GRAMD2A, GRIA1, GSAP, GSTA4, HAS3, HINT3, HIP1, HLF, HNF1B, HOXD1, HSD17B6, HSDL2, HSPB6, IGFALS, IL6R, INMT, INS, IRX1, IRX2, ITGA9, ITPR3, JPH1, JUN, KANK2, KCNJ15, KGD4, KIAA0319L, KIAA0408, KIAA1671, KLHDC2, LCA5, LDAF1, LDLRAD4, LEFTY2, LGALSL, LIFR, LIMCH1, LMBRD1, LPL, LRATD2, LRRC36, LRRN4, LTBP2, LURAP1L, LUZP2, MACROD2, MAGEH1, MAGI1, MAGI3, MAGT1, MAL2, MALL, MAMDC2, MAML2, MAN1C1, MAOB, MAPK10, MARVELD2, MBIP, MEGF11, MEGF6, MFAP4, MGP, MID1IP1, MID2, MMP15, MMP24, MPP7, MS4A15, MS4A2, MTARC2, MTMR12, MTSS1, MUC15, MYH10, MYLIP, MYO6, MYOZ1, NAGS, NAPSA, NAV2, NBEAL1, NCMAP, NDNF, NDUFC2-KCTD14, NECTIN3, NEDD4L, NEDD9, NFAT5, NFATC3, NFIC, NFIX, NIPAL3, NKD1, NOTUM, NPC2, NPR1, NR0B2, NR3C2, NRXN3, OCLN, OLFM1, P3H2, PAMR1, PAQR5, PARD6B, PARM1, PCDHAC2, PDZD2, PENK, PFKFB2, PGRMC1, PHACTR1, PHACTR2, PID1, PIGR, PITPNM3, PLA2G1B, PLA2G4F, PLEKHH2, PLSCR4, PLXNA2, PNPLA4, PPIL6, PPP1R9A, PRDM16, PRELP, PRG4, PRSS16, PTCH1, PTPN13, PXMP4, RASGRF1, RASL11A, RASSF8, RBM14-RBM4, RBMS3, RCAN2, REPS2, RERG, RFX2, RGL1, RHEX, RIMKLA, RMDN2, RNASE4, ROBO2, RORA, ROS1, RPS6KA3, RRAS2, RRM2B, RSPO2, RTN4RL1, SALL2, SAMD12, SCN4B, SCN7A, SCTR, SCUBE2, SDC2, SDC4, SEC14L6, SELENBP1, SELENOP, SERINC5, SGCA, SHANK2, SHC3, SHE, SHH, SHROOM3, SHROOM4, SIRAL1, SLC15A2, SLC16A7, SLC20A2, SLC22A3, SLC24A3, SLC25A23, SLC34A2, SLC41A1, SLC47A1, SLC4A4, SLC6A20, SLFNL1, SMAD6, SMAD9, SNTB1, SNURF, SNX25, SNX30, SORBS1, SOX13, SPAG9, SPATA6, SPRED2, SPRY1, SPRY4, SQLE, STEAP4, STXBP1, SULT1A2, SUSD2, SUSD4, SYDE2, SYNE1, SYP, SYT15, TACC1, TAPT1, TBX4, TCF21, TCP11L2, TDRD10, TEF, TGFB2, TGFBR3, THRA, THSD4, TLCD4, TLR2, TMEM108, TMEM116, TMEM125, TMEM130, TMEM132D, TMEM164, TMEM243, TMPRSS2, TNFRSF19, TNFSF15, TNS1, TOB1, TOX, TOX3, TPPP, TPPP3, TRAK2, TRAM1, TRIB1, TRIQK, TTC39A, TTR, TYRP1, UBTD1, UCN3, UNC13B, USP13, USP44, UST, UTRN, VCF2, VEGFD, VEPH1, WASF3, WIF1, WLS, WNT11, WNT4, WWC1, WWC2, XK, YAP1, ZBTB18, ZDHHC1, ZDHHC16, ZFP36L1, ZNF117, ZNF219, ZNF385B, ZNF682, ZNF704, ZNF90, ZNRF3, ZSWIM5
Column: 41467_2022_29230_MOESM9_ESM.xlsx-Fig_1c_SFig_1c_e-Unnamed_3

Genes (22): AURKB, CCNB1, CDC45, CENPM, DDX39A, DNLZ, EMC9, FEN1, HLA-A, HYPK, KCNN4, MCM5, MYBL2, NDC80, PACC1, PLK1, PSMB8, PTTG1, SLC26A6, SPC24, TACC3, TYMS
Column: 41467_2022_29230_MOESM9_ESM.xlsx-Fig_1c_SFig_1c_e-Unnamed_4

Genes (52): ADRB2, ANGPT1, ASAH1, B3GALT2, C1QTNF7, C5, CAT, CD302, CDS1, CEACAM8, COL4A3, CST5, DNAH5, ECRG4, ETNK1, EXPH5, F11, FAM184A, FLRT3, FZD5, GALNT17, HMGN3, HSD17B6, IGFALS, INS, KIAA0408, KLHL29, LEFTY2, LGALS4, LGALSL, LUZP2, MEGF11, MICAL2, NFIX, NR0B2, PENK, PLA2G1B, PRG4, RASL11A, ROBO2, SCUBE2, SLC27A3, SLC7A8, SMAD6, SYP, TCP11L2, TNFSF15, TRAM1, TYRP1, USP44, WASF3, WNT4
Column: 41467_2022_29230_MOESM9_ESM.xlsx-Fig_1c_SFig_1c_e-Unnamed_5

Genes (127): ADAMTS13, AHSP, ALAS2, APOBEC3B, ARID3A, ASF1B, AURKA, AURKB, BIRC5, BPGM, BUB1B, CCNA2, CCNB1, CCNB2, CDC20, CDC45, CDCA3, CDCA4, CDCA8, CDKN3, CDT1, CENPA, CENPU, CHAF1A, CKLF, CKS1B, CKS2, DDX39A, DNAJC9, DTL, EPB42, ESPL1, FBXO5, FBXO7, FECH, FEN1, FOXM1, GATA1, GINS1, GINS2, GTPBP2, GTSE1, GYPA, GYPB, H3-3A, HMBS, HMGB2, HMGN2, KEL, KIF20A, KIF22, KIF2C, KIF4A, KLF1, KLF15, LBR, LIG1, LMNB1, LSM6, LYL1, MAD2L1, MCM2, MCM3, MCM4, MCM5, MCM6, MCM7, MELK, MICB, MIS18A, MKI67, NCAPD2, NCAPD3, NCAPG2, NFE2, NSD2, NUDT1, NUP210, NUP37, NUSAP1, OIP5, ORC6, PCLAF, PF4, PGD, PLEK, POLE2, PPBP, PPIH, PRC1, PSMD9, PTTG1, RACGAP1, RAD51AP1, RFC3, RFC4, RFWD3, RHAG, RHCE, RHD, RPA3, RPIA, RPP30, RRM2, SHCBP1, SMC4, SNF8, SNRPB, SNRPD1, SPTA1, SRSF2, TACC3, TAL1, TCF3, TFDP1, TIMELESS, TOP2A, TPX2, TRIM10, TRIM58, TRMT5, TROAP, TSPO2, TYMS, UBE2C, VRK1, ZWINT
Column: 41467_2022_29230_MOESM9_ESM.xlsx-Fig_1c_SFig_1c_e-Unnamed_6

Genes (1270): A2M, AADAC, AARD, ABAT, ABCA12, ABCA3, ABCA8, ABCC6, ABCD3, ABI3BP, ABO, ACADL, ACADSB, ACOXL, ACSM3, ACSS1, ACSS2, ADA, ADAM12, ADAMTS12, ADAMTS14, ADAMTS2, ADAMTS8, ADAMTSL2, ADCY9, ADGRF4, ADGRF5, ADGRG6, ADH1A, ADH1B, ADRA2A, ADRB1, ADRB2, AFF3, AGR3, AHNAK2, AIM2, AK4, AKAP1, AKR7A3, ALDH1A1, ALDH5A1, ALDH6A1, ALDOA, ALKAL1, ALKAL2, ALYREF, ANG, ANGPT1, ANGPT2, ANGPTL4, ANK3, ANKRD29, ANKRD6, ANLN, ANO5, ANOS1, ANXA4, AOC3, APLP2, APOH, APOL1, APOL2, AQP4, AQP5, ARFGEF3, ARHGAP11A, ARHGAP24, ARHGAP31, ARHGAP44, ARHGEF2, ARHGEF28, ARHGEF4, ARRDC3, ARSD, ART4, ASAH1, ASAP3, ASF1B, ASPHD2, ASPM, ATAD3A, ATF5, ATOX1, ATP13A4, ATP8A1, ATP9A, AURKA, AURKB, AVEN, AXIN2, B3GALT2, B3GNT3, B3GNT8, BAAT, BATF, BCAM, BCHE, BEX2, BEX5, BIRC5, BKGD, BMAL2, BMI1, BMP1, BMP3, BMP5, BRCA1, BTBD9, BTG3, BUB1, BUB1B, C11orf16, C11orf24, C11orf52, C14orf132, C16orf89, C1QTNF1, C1QTNF6, C1QTNF7, C1orf116, C1orf198, C1orf21, C1orf210, C4BPA, C5, C7, C7orf57, C8orf34, C9orf152, CA10, CA2, CA9, CABCOCO1, CABLES1, CACHD1, CACNA1D, CACNA2D2, CACNB1, CACNB4, CADM1, CADPS2, CAMK1D, CAMK2D, CAPN3, CASD1, CASS4, CASZ1, CAT, CAV2, CAVIN2, CBX2, CBX7, CCDC137, CCDC167, CCDC68, CCM2, CCN4, CCNA2, CCNB1, CCNB2, CCND3, CCNE1, CCNF, CD1C, CD1E, CD207, CD248, CD300A, CD302, CD47, CD55, CD83, CD99, CDA, CDC20, CDC25A, CDC25C, CDC42EP2, CDC45, CDC6, CDCA2, CDCA3, CDCA4, CDCA5, CDCA8, CDH24, CDK1, CDKL1, CDKL2, CDKN3, CDON, CDS1, CDT1, CEACAM8, CEBPA, CECR2, CELF2, CEMIP, CENPA, CENPE, CENPF, CENPI, CENPK, CENPM, CENPU, CENPW, CEP55, CERCAM, CERS2, CERS4, CFAP126, CFAP221, CFAP300, CFAP91, CFB, CFD, CGNL1, CGREF1, CHAF1A, CHEK1, CHFR, CHPF, CHRDL1, CHST1, CILP, CILP2, CIP2A, CITED2, CKAP2L, CKAP4, CLDN1, CLDN18, CLIC5, CLIC6, CLSPN, CLUL1, CNKSR2, CNTFR, CNTN6, COBLL1, COL11A1, COL18A1, COL1A1, COL1A2, COL21A1, COL3A1, COL4A1, COL4A2, COL4A3, COL4A4, COL5A1, COL5A2, COL5A3, COL6A1, COL6A2, COL6A3, COL7A1, COLEC12, COXFA4L2, COXFA4L3, CPA3, CPAMD8, CPB2, CPED1, CPQ, CPXM1, CREBRF, CRELD2, CRIM1, CRLS1, CRY2, CRYM, CST5, CTDSPL, CTF1, CTHRC1, CTSF, CTSH, CTSK, CTSL, CTSV, CXADR, CXCL16, CXCL17, CYB5A, CYBA, CYBC1, CYBRD1, CYP24A1, CYP2U1, CYP39A1, CYP4B1, CYP4V2, CYP4X1, CYS1, DAPK1, DAPK2, DBN1, DCDC2, DDAH1, DDIT4, DDX39A, DEPDC1, DEPDC1B, DGAT2, DHCR24, DIXDC1, DKK3, DLC1, DLGAP5, DLX3, DMD, DNAH5, DNAI7, DNAJC9, DNALI1, DOK4, DONSON, DPP4, DPYSL2, DRAM1, DSCC1, DTL, DTYMK, DUOX1, DUOXA1, DUSP4, DYSF, E2F1, E2F8, ECHDC1, ECRG4, ECT2, EFCAB14, EFCC1, EFHC2, EFHD1, EGFL6, EGLN3, EIF3B, EIF4EBP1, ELAPOR1, ELN, ELOA, ELOVL6, EMC9, EMILIN1, EMP2, ENDOV, ENPP4, ENPP5, ENTPD3, ENTREP1, EPAS1, EPB41L4A, EPB41L5, EPHA3, EPHX2, EPHX4, EPSTI1, EPYC, ERBB4, ERO1A, ERP27, ESCO2, ESM1, ESPL1, ESYT3, ETS2, ETV1, EVA1A, EXO1, EXPH5, EZH2, F10, F11, FAM111B, FAM117A, FAM184A, FAM20C, FAM241A, FAM3C, FAM81B, FAM8A1, FANCG, FANCI, FAP, FAT4, FBLN5, FBXO27, FBXO38, FBXW11, FCER1A, FEN1, FGF13, FGF14, FGFBP1, FGFR2, FGFR3, FGFR4, FHDC1, FHL1, FHL2, FHL5, FKBP10, FKBP4, FLRT3, FMN1, FMO2, FMO3, FMO5, FNDC1, FNIP2, FOLR1, FOSL1, FOXA2, FOXJ1, FOXM1, FRAS1, FREM2, FRMD4B, FSCN1, FUCA1, FXYD1, FZD5, GAB1, GAL, GALNT10, GALNT14, GALNT17, GALNT18, GAPDH, GAREM1, GATA6, GBP2, GCLC, GCNT2, GCNT4, GCSAML, GDF10, GDF15, GFPT2, GFRA1, GFRA3, GGCX, GGH, GGTLC1, GINS1, GINS2, GJB1, GJB2, GJB3, GLCCI1, GLS, GLS2, GNAQ, GNLY, GPC1, GPC3, GPC4, GPC6, GPD1L, GPM6A, GPR160, GPR87, GPRIN1, GPRIN2, GPX8, GRAMD2A, GREM1, GRIA1, GSAP, GSTA4, GSTM3, GSTM5, GTSE1, GZMB, H2AC20, H2AX, H2AZ1, HABP2, HAMP, HAPLN3, HAS3, HDC, HELLS, HINT3, HIP1, HIPK3, HJURP, HLA-A, HLA-DMA, HLA-DPA1, HLF, HMCN1, HMGA1, HMGN3, HMMR, HNF1B, HOMER3, HOXD1, HPGDS, HROB, HSD17B6, HSD3B7, HSDL2, HSPB6, HSPB7, HTATIP2, HTR1D, HTRA3, HYPK, ICAM4, ICAM5, ID4, IDO1, IER5L, IFI16, IFI35, IFITM10, IFT140, IFT57, IFT80, IGFALS, IGFBP3, IGSF10, IGSF3, IL20RB, IL4I1, IL6R, IL6ST, IMPDH1, INMT, INPP5J, INS, IQGAP3, IRAK1, IRX1, IRX2, ISG15, ISG20, ISLR, ITGA8, ITGA9, ITGAE, ITGB4, ITIH5, ITPKA, ITPR2, ITPR3, IVD, IYD, JPH1, JPT1, KANK1, KANK2, KCNE3, KCNJ15, KCNK5, KCNN4, KGD4, KIAA0319L, KIAA0408, KIAA1671, KIF11, KIF13A, KIF14, KIF15, KIF18B, KIF20A, KIF23, KIF26B, KIF2C, KIF4A, KIFC1, KITLG, KLC4, KLF15, KLHDC2, KLHDC7B, KNTC1, KPNA2, KRT16, KRT4, KRT6A, L3MBTL4, LAG3, LAMB3, LAMP3, LARGE1, LBH, LCA5, LDAF1, LDHA, LDLRAD4, LEFTY2, LGALS1, LGALS4, LGALSL, LHFPL3, LIFR, LIMCH1, LIMD1, LIMK1, LIPH, LMBRD1, LMNB1, LMNB2, LMOD1, LNX2, LOXL2, LPL, LRFN4, LRIG3, LRP6, LRRC15, LRRC17, LRRC31, LRRC36, LRRK2, LRRN4, LSAMP, LTBP2, LTBP4, LURAP1L, LUZP2, LY6D, LYPD3, LZTFL1, LZTS1, MACF1, MACROD2, MAD2L1, MAGEH1, MAGI1, MAGI2, MAGI3, MAL2, MALL, MAMDC2, MAN1C1, MANF, MAOB, MAP6, MAPK10, MARCKSL1, MARVELD2, MBIP, MC1R, MCAM, MCM10, MCM2, MCM3, MCM4, MCM5, MCM6, MCM7, MDFI, MDK, MECOM, MEDAG, MEF2B, MEGF11, MEGF6, MEGF9, MEIS3, MELK, MFAP4, MFAP5, MFSD12, MFSD6L, MGP, MIF, MKI67, MMP1, MMP11, MMP12, MMP14, MMP15, MMP17, MMP24, MMP9, MND1, MOV10, MPP7, MRPL12, MS4A15, MS4A2, MSRB1, MT1H, MTARC2, MTFP1, MTFR2, MTHFD2, MTMR10, MTMR12, MTSS1, MTURN, MUC15, MVB12B, MXD3, MXRA5, MYBL2, MYH10, MYH11, MYLIP, MYO5C, MYO7A, MYO9A, MYOZ1, NAGS, NAP1L2, NAPSA, NARF, NATD1, NBEAL1, NBPF3, NCAPG, NCAPG2, NCAPH, NCMAP, NCOA2, NDC80, NDNF, NECTIN3, NEDD4L, NEDD9, NEGR1, NEIL3, NEK2, NELL1, NEO1, NFAT5, NFATC3, NFIA, NFIX, NHSL1, NIBAN1, NID2, NIPAL3, NKD1, NME1, NME2, NME5, NOSTRIN, NOTCH3, NOTUM, NPC2, NPHP1, NPNT, NPR1, NPTX2, NR0B2, NR2F1, NR3C2, NRXN3, NTN4, NUDT1, NUF2, NUSAP1, OAS1, OCLN, OIP5, OLFM1, OLFML2B, ORC1, ORC6, OSBPL1A, OSR1, P2RY6, P3H2, P3H4, P4HA3, PAFAH1B3, PALM3, PAMR1, PAPSS2, PAQR4, PAQR5, PAQR8, PARD6B, PARM1, PBK, PCDH20, PCDHAC1, PCDHAC2, PCLAF, PCOLCE, PDE5A, PDE8A, PDE8B, PDIK1L, PDK2, PDLIM4, PDLIM7, PDZD2, PEBP4, PENK, PER3, PFKFB2, PFKFB4, PFKP, PGC, PGCKA1, PGF, PGM5, PGRMC1, PHACTR1, PHACTR2, PHF19, PI15, PIAS1, PID1, PIF1, PIGR, PIMREG, PIP5K1B, PITPNM3, PKM, PKMYT1, PKP3, PLA2G12B, PLA2G1B, PLA2G4F, PLAU, PLAUR, PLEK2, PLEKHG2, PLEKHH2, PLEKHM3, PLEKHN1, PLEKHO1, PLIN3, PLIN5, PLK1, PLK4, PLLP, PLOD2, PLPP4, PLPPR1, PLSCR4, PLXNA2, PLXNB3, PNMA2, POC1A, POLR2H, PON3, POSTN, PPFIBP2, PPIF, PPIL6, PPP1R12B, PPP1R14A, PPP1R14B, PPP1R1C, PPP1R3C, PPP1R9A, PRC1, PRDM16, PRELP, PREPL, PRG4, PRICKLE4, PRKAA1, PRKCE, PRKCZ, PRODH, PRR11, PRRX2, PRSS12, PRSS16, PSMB10, PSMB9, PSME2, PSMG3, PSRC1, PTCH1, PTPN13, PTPN21, PTPRG, PTPRH, PTPRN2, PTTG1, PUS1, PXDN, PXMP4, RAB27B, RAB37, RAB3IP, RAB5IF, RAC3, RACGAP1, RAD51, RAD51AP1, RAD54L, RAN, RANBP3L, RAP1GAP, RARRES1, RASEF, RASGRF1, RASL11A, RASL11B, RASSF10, RASSF3, RASSF8, RASSF9, RBL2, RBMS2, RBMS3, RCAN1, RCAN2, RCN3, RECQL4, REPS2, RERG, RFC4, RFLNA, RFX2, RGL1, RGN, RGS10, RGS13, RGS4, RHBDF2, RHEX, RHOC, RHOV, RIMKLA, RMDN2, RMI2, RNASE1, RNASE4, RNASEH2A, RNF144B, RNF180, ROBO2, ROMO1, RORA, ROS1, RPL22L1, RPS6KA3, RPUSD1, RRAS2, RRM2, RRM2B, RSPO2, RTL5, RTN4RL1, RUVBL2, S100A16, S100A2, S100A3, S100A9, S100P, SAA1, SAA2, SACK1A, SACK1D, SALL2, SAMD12, SAPCD2, SCAI, SCARA3, SCARA5, SCGB3A1, SCGB3A2, SCIN, SCN4B, SCN7A, SCP2, SCT, SCTR, SCUBE2, SDC4, SDCBP2, SDS, SDSL, SEC14L4, SEC14L6, SECTM1, SELENBP1, SELENOP, SEMA3E, SEMA3F, SEMA4B, SEMA6B, SEMA7A, SERINC5, SERPINB5, SERPINE2, SERPINF1, SESN1, SFRP2, SFTPD, SGCA, SGMS2, SGO1, SGO2, SGSM1, SH3PXD2B, SH3RF1, SHANK2, SHC3, SHCBP1, SHE, SHH, SHMT2, SHROOM3, SHROOM4, SIGLEC6, SIRAL1, SKA1, SKA3, SLAIN1, SLC12A8, SLC15A2, SLC16A11, SLC16A14, SLC16A3, SLC16A7, SLC18A2, SLC20A2, SLC22A23, SLC22A3, SLC25A10, SLC25A23, SLC25A36, SLC25A37, SLC27A3, SLC29A1, SLC2A1, SLC2A5, SLC34A2, SLC39A8, SLC41A1, SLC44A3, SLC46A3, SLC47A1, SLC4A11, SLC4A4, SLC60A1, SLC6A20, SLC6A8, SLC7A11, SLC7A5, SLCO4C1, SLFNL1, SLIRP, SMAD6, SMAD9, SMOX, SNAI2, SNCG, SNRPA1, SNTB1, SNURF, SNX25, SNX30, SOD3, SORBS1, SORL1, SOX13, SPAG4, SPAG5, SPAG9, SPARC, SPATA6, SPC24, SPC25, SPHK1, SPOCK1, SPP1, SPRED2, SPRY1, SPRY2, SPRY4, SPTBN1, SPTLC3, SRPX2, ST3GAL6, ST7, STAB1, STAT1, STC1, STC2, STEAP1, STEAP4, STK32B, STOM, STRA6, STRIP2, STX1A, STXBP1, STYK1, SULF1, SULF2, SULT1A2, SUSD2, SUSD4, SYDE2, SYNE1, SYNPO, SYNPO2, SYP, SYT15, TACC1, TACC3, TAP1, TAP2, TAPT1, TBC1D24, TBX4, TBX5, TCF21, TCF7L1, TCN1, TCP11L2, TDO2, TDRD10, TEDC1, TEDC2, TEF, TENT5B, TFPT, TGFB2, TGFBR2, TGFBR3, THBS2, THRA, THRB, THSD4, THY1, TIMP1, TK1, TLCD4, TLE4, TLR2, TLR3, TLR5, TMBIM4, TMEM108, TMEM116, TMEM125, TMEM130, TMEM132D, TMEM158, TMEM163, TMEM164, TMEM176A, TMEM176B, TMEM220, TMEM231, TMEM243, TMEM37, TMEM45A, TMEM50B, TMEM64, TMEM97, TMEM98, TMPRSS11E, TMPRSS2, TMSB10, TMT1A, TNFAIP2, TNFAIP6, TNFRSF19, TNFRSF4, TNFRSF6B, TNFSF15, TNNC1, TNS1, TNXB, TOMM40, TOP2A, TOX, TOX3, TPBG, TPI1, TPM2, TPPP, TPPP3, TPSAB1, TPSB2, TPX2, TRAIP, TRAK2, TRAM1, TRIP13, TROAP, TSKU, TSPAN12, TSPAN13, TTC33, TTC39A, TTK, TTR, TTYH3, TUBA1C, TUBA4A, TUBB3, TWIST1, TYMP, TYMS, TYRP1, UBE2C, UBE2S, UBE2T, UBL3, UCK2, UCN3, UCP2, UHRF1, UNC13B, UNC13D, UPP1, UQCC3, USP13, USP2, USP44, USP53, USP54, UST, UTRN, VAMP2, VCAN, VCF2, VDR, VEGFA, VEGFD, VEPH1, VOPP1, VPS13C, VPS13D, VSIG2, VWA2, WARS1, WASF3, WFDC1, WIF1, WLS, WNK1, WNT11, WNT4, WT1, WWC1, WWC2, XK, ZBED3, ZBTB18, ZBTB21, ZDHHC1, ZDHHC2, ZFP3, ZKSCAN8, ZNF106, ZNF219, ZNF385B, ZNF429, ZNF486, ZNF493, ZNF608, ZNF682, ZNF704, ZNF737, ZNF90, ZNRF3, ZSWIM5, ZWINT
Column: 41467_2022_29230_MOESM4_ESM.xlsx-Sheet1-Supplementary_Data_1_List_of_1322_DEGs_between_invasive_and_indolent_tumors
Caption: We performed molecular profiling of 53 histologically heterogeneous esLUAD samples (Supplementary Table **1**)  Supplementary Data 1

Paper: PMC8948234
